Paper: PMC12036090
Gene lists read by software from the paper's tables and supplementary files (Rummagene). Names were converted to human gene symbols, whatever the organism studied; row order is not kept.

Column: jcav16p2212.nxml-Table_1-Target
Genes (39): ABCB1, ABCC1, ABCG2, ACE, ACE2, ACP1, ADAM10, ADCY10, AKR1B10, APEX1, APP, AR, ATG4B, AURKB, BLM, BRCA1, CA9, CALM1, CAPNS1, CASP1, CASP3, CASP7, CASP8, CASP9, CCNA2, CCND1, CCR3, CDK2, CDK4, CDK8, CMA1, COMT, CREB1, CTSB, CTSD, CTSL, CTSS, CXCR4, CYP19A1

Column: jcav16p2212.nxml-Table_1-Target_1
Genes (39): CYP1A1, CYP1B1, CYP3A4, DAPK1, DPP4, EEF1A1, ELAVL1, ENPP2, ESR1, ESRRB, F2, F2R, F2RL1, F3, FASN, FCER2, FDFT1, FURIN, GRB2, GUSB, HDAC2, HDAC3, HDAC4, HGFAC, HIF1A, HLA-A, HLA-DRB1, IDO1, IL1B, IL2, ITGA4, ITGA5, ITGAV, ITGB1, KCNA4, KDM1A, KIF11, KLF5, KLK1

Column: jcav16p2212.nxml-Table_1-Target_2
Genes (23): LDHA, LPAR5, LPO, MAOA, MAPKAPK2, MIF, MMP1, MMP12, MMP14, MMP2, MMP3, MMP7, MPO, MTOR, NFKB1, NQO1, NR4A2, NTRK3, ODC1, P2RX7, PADI4, PDCD4, PIN1

Column: jcav16p2212.nxml-Table_1-Target_3
Genes (25): NR4A2, NTRK3, ODC1, P2RX7, PADI4, PDCD4, PIN1, PLA2G10, PLA2G4B, PLAT, PLCG1, PLG, PON1, PPARA, PPARG, PPM1B, PRKCA, PSMB8, PSMB9, PSMC2, PSMD2, PTGS2, PTK2B, PTPN2, RAD51

Column: jcav16p2212.nxml-Table_1-Target_4
Genes (25): PPARG, PPM1B, PRKCA, PSMB8, PSMB9, PSMC2, PSMD2, PTGS2, PTK2B, PTPN2, RAD51, REN, RPS6KA5, S1PR3, SCN3A, SELP, SIRT1, SIRT2, SPHK1, SRC, STAT3, TERT, TGM3, TLR2, TLR4

Column: jcav16p2212.nxml-Table_1-Target_5
Genes (21): SCN3A, SELP, SIRT1, SIRT2, SPHK1, SRC, STAT3, TERT, TGM3, TLR2, TLR4, TNKS2, TOP2A, TUBA1A, TYR, UTS2R, VEGFA, WDR5, XDH, XIAP, ZAP70

Column: jcav16p2212.nxml-Table_2-Gene_name
Genes (16): CASP3, CCND1, CXCR4, ESR1, HIF1A, IL1B, IL2, MMP2, MTOR, NFKB1, PPARG, PTGS2, SIRT1, SRC, STAT3, TLR4

Column: jcav16p2212.nxml-Table_2-Gene_name_1
Genes (16): ACE, ACE2, APP, BRCA1, CASP1, CCNA2, CDK2, CDK4, CREB1, CTSB, CTSS, CYP3A4, HDAC2, ITGB1, PLG, PRKCA
